Gene lists read by software from the paper's tables and supplementary files (Rummagene). Names were converted to human gene symbols, whatever the organism studied; row order is not kept.

Genes (10): LGALS1, EIF4EBP1, BAG1, FEZ2, AASS, DLG4, HEXIM1, TSC1, FXYD4, MAST3
Column: v1.xml-Table-1-Unnamed_5

Genes (7): GPCPD1, MRPS6, DBNDD1, MAST3, CALML4, GRB14, ARK2C
Column: v1.xml-Table-3-gene

Paper: PMC13310569
